Gene lists read by software from the paper's tables and supplementary files (Rummagene). Names were converted to human gene symbols, whatever the organism studied; row order is not kept.

Genes (5): MAP2, OCA2, TP53, RPTOR, PRKAG2
Column: v1.xml-Table_2-Gene

Paper: PMC6602843
